Paper: PMC9180258
Gene lists read by software from the paper's tables and supplementary files (Rummagene). Names were converted to human gene symbols, whatever the organism studied; row order is not kept.

Column: ijerph-19-06880.nxml--Unnamed_1
Caption: karyotype analysis. NGS analysis was carried out with a panel developed in our laboratory (**Table 1**)  NGS panel containing 50 genes involved in DSDsHSD17B4HSD3B2INSL3LEPLHCGRMAMLD1MAP3K1NR0B1NR3C1NR5A1PORPROK2PROKR2RXFP2SOX9SRD5A2WDR11SRYWT1STARTAC3ZFPM2PROP1RSPO1DMRT2
Genes (25): ANOS1 AR CYP19A1 FGFR2 CYP11B1 GNRHR CYP17A1 DMRT1 AMHR2 DHH AKR1C2 AKR1C4 CYP11A1 FGF8 FGFR1 FSHR ATRX HESX1 HSD17B3 BMP15 GATA4 CHD7 FSHB GNRH1 CYB5A

Column: ijerph-19-06880.nxml--Unnamed_5
Genes (25): HSD17B4 NR3C1 MAP3K1 WDR11 LEP SRY TAC3 POR RSPO1 WT1 PROK2 DMRT2 SOX9 HSD3B2 STAR NR0B1 INSL3 ZFPM2 PROP1 NR5A1 RXFP2 SRD5A2 MAMLD1 PROKR2 LHCGR
